Paper: PMC10896722
Source: Rummagene, which extracts columns of genes from supplementary tables. Genes are given as human symbols even where the study used another organism, and not in the table's order.

Column: 42255_2023_970_MOESM3_ESM.xlsx-Supp_Table2-Unnamed_8
Genes (15): ATXN2L CCND1 AACS ATP2A1 PPARG ZNF285 CYP2C8 WFS1 TGFB1 RIMS2 OR4A16 SLC16A13 SLC30A8 TUFM MC4R

Column: 42255_2023_970_MOESM3_ESM.xlsx-Supp_Table3-Supplementary_Table_3_Gene-level_rare_coding_variant_aggregation_test_for_youth-onset_T2D_top_50_genes
Genes (48): FAAP24 TMEM33 ACOT13 ABCC8 ZNF30 CTDNEP1 KRTAP5-8 WNK3 GCK OR4A16 GHRL YIPF1 IPO13 GCC2 MECR MASP1 ACVR1 MSI2 CPQ POP1 PAM WRNIP1 HNF1A ABCD2 SH2D7 MC4R SPATA16 METTL22 CC2D1B CRNN HDAC7 CYP2B6 HESX1 SLC30A8 KCNG1 OR4D1 GOLGB1 CELSR3 RFX6 PTPN13 ATXN2L CNTN5 GPHN NUP43 PHGDH TSN NEXN SIX3

Column: 42255_2023_970_MOESM3_ESM.xlsx-Supp_Table4-Supplementary_Table_4_Variants_included_in_each_unique_mask_for_the_top_20_gene-level_associations_best_guess_transcript
Genes (20): ATXN2L ABCC8 YIPF1 RFX6 HNF1A WNK3 ACVR1 OR4D1 GPHN GCK MASP1 TSN MC4R SLC30A8 FAAP24 ABCD2 ZNF30 IPO13 GHRL KCNG1

Column: 42255_2023_970_MOESM3_ESM.xlsx-Supp_Table7-Unnamed_5
Genes (13): GCKR COBLL1 SLC16A13 SLC30A8 TMCC2 TGFB1 WFS1 MC4R CDC123 ZRANB2 RAI1 PAM SFI1

Column: 42255_2023_970_MOESM3_ESM.xlsx-Supp_Table9-Supplementary_Table_9_Comparison_of_effect_size_of_38_genes_from_known_diabetes_gene_sets_between_youth-onset_T2D_and_adult-onset_T2D
Genes (38): INS PAM WFS1 SETD2 ABCC8 STAT4 SLC5A2 PDX1 KLF11 VPS13B RFX6 BBS1 SDCCAG8 PPARG ATP2A3 ACVR1C APOB HNF1A BMAL1 PCNT GCK PIK3CA PATJ LDLR IGF1R GAD2 GLP1R AKT2 PTEN MC4R MAFA TTC8 AR PRSS1 SLC16A1 WDPCP SLC30A8 PAX4

Column: 42255_2023_970_MOESM3_ESM.xlsx-Supp_Table12-Supplementary_Table_12_Gene-level_rare_coding_variant_aggregation_result_of_HLA_genes_in_youth-onset_T2D
Genes (17): HLA-DPA1 HLA-DMA HLA-G HLA-E HLA-F HLA-DOA HLA-DRA HLA-A HLA-DQB1 HLA-C HLA-B HLA-DPB1 HLA-DMB HLA-DQB2 HLA-DRB1 HLA-DOB HLA-DQA2

Column: 42255_2023_970_MOESM3_ESM.xlsx-Supp_Table18-Unnamed_1
Genes (11): SLC30A8 HESX1 HNF1A GHRL RFX6 SIX3 ABCC8 MC4R ATXN2L GCK PAM

Column: 42255_2023_970_MOESM3_ESM.xlsx-Supp_Table19-Supplementary_Table_19_Association_of_MODY_genes_with_youth-onset_T2D_and_adult-onset_T2D
Genes (10): NEUROD1 CEL GCK ABCC8 INS PDX1 KCNJ11 HNF1A HNF1B HNF4A
